Source: Rummagene, which extracts columns of genes from supplementary tables. Genes are given as human symbols even where the study used another organism, and not in the table's order.

Genes (20): ADAM30, ADAMTS9, BCL11A, CR2, G6PC2, GCKR, GRB14, IRS1, ITGB2, ITGB6, NOTCH2, PCNX2, PROX1, RBM43, RBMS1, RND3, SLC44A3, SNX7, THADA, TMEFF2
Column: nutrients-06-05338.nxml--Loci
Caption: T2DM-related phenotype and to what extent these dietary factors contribute to the phenotypic variation (**Table 2**)  Gene-nutrient or -dietary pattern interactions in the development of T2DMPPARGTCF7L2rs12255372FTOSLC30A8rs13266634TRPM6AS3MTIRS1GCKRADIPOQ *SNP45 G > TFABP2CAV2PLIN14995 A > TCEBPACLOCKCRY1SIRT1rs1467568

Genes (19): AP3B1, CACNA1D, CETN3, IGF2BP2, KCNK16, MAEA, PCSK1, PEX5L, PLS1, PPARG, PPP2R2C, PSMD6, SLC2A2, ST6GAL1, SYN2, WFS1, ZBED3, ZFAND3, ZPLD1
Column: nutrients-06-05338.nxml--Unnamed_1

Genes (18): ACHE, CDKAL1, CDKN2A, CDKN2B, CPVL, CSMD1, DGKB, GCC1, GCK, GLIS3, JAZF1, KCNU1, KLF14, PAX4, SDHAF4, SLC30A8, TP53INP1, ZMAT4
Column: nutrients-06-05338.nxml--Unnamed_2

Genes (17): ADRA2A, ARAP1, BARX2, CAMK1D, CDC123, CRY2, GALNT18, GAS1, KCNJ11, KCNQ1, KIF11, MADD, MTNR1B, TCERG1L, TCF7L2, TMEM45B, VPS26A
Column: nutrients-06-05338.nxml--Unnamed_3

Genes (19): AP3S2, ATP10A, C2CD4A, C2CD4B, DCD, FAABTP, FTO, HMG20A, HMGA2, HNF1A, IGF1, LARP6, LGR5, PRC1, SPRY2, TRIAP1, TSPAN8, VPS13C, ZFAND6
Column: nutrients-06-05338.nxml--Unnamed_4

Genes (14): ACP7, CMIP, DUSP9, GIPR, HNF1B, HNF4A, HUNK, LPIN2, PCBP3, PEPD, SEZ6L, SGSM2, SRR, WWOX
Column: nutrients-06-05338.nxml--Unnamed_5

Genes (15): AS3MT, CAV2, CEBPA, CLOCK, CRY1, FABP2, FTO, GCKR, IRS1, PLIN1, PPARG, SIRT1, SLC30A8, TCF7L2, TRPM6
Column: nutrients-06-05338.nxml--Gene

Paper: PMC4245593
